Paper: PMC8117505
Source: Rummagene, which extracts columns of genes from supplementary tables. Genes are given as human symbols even where the study used another organism, and not in the table's order.

Column: 12964_2021_734_MOESM2_ESM.docx-2-supplementary_table_3
Caption: Detection System (Bio-Rad, Hercules, USA). The identified primer sequences are showed in Additional file **1**  Additional file 1: Supplementary Table 1. The RT-PCR primer sequences. Supplementary Table 2. The ChIP primers sequences. Supplementary Table 3. TCGA patients information. Supplementary Table 4. The differentially expressed genes
Genes (6): CA9, PDK1, PGK1, SERPINE1, TWIST1, VEGFA
